Source: Rummagene, which extracts columns of genes from supplementary tables. Genes are given as human symbols even where the study used another organism, and not in the table's order.

Genes (12): C12orf57, C2, C3, C4A, C5, C6, C7, C9, H1-0, HM13, RLN2, SUPT20H
Column: e-69-0o278.pdf-1-Unnamed_0

Paper: PMC3569805
